Paper: PMC12740759
Source: Rummagene, which extracts columns of genes from supplementary tables. Genes are given as human symbols even where the study used another organism, and not in the table's order.

Column: Table1.xlsx-CRGs-gene
Genes (409): ACTR2, ACTR3, AGO4, ALMS1, ANAPC1, ANAPC10, ANAPC11, ANAPC13, ANAPC15, ANAPC16, ANAPC2, ANAPC4, ANAPC5, ANAPC7, ANKLE1, ANKRD31, ARHGEF10, ARL2, ASPM, ASZ1, ATF5, ATM, ATRX, AURKA, AURKC, BAG6, BBS4, BCL2L11, BOLL, BRCA1, BRCA2, BRDT, BRIP1, BRME1, BRSK1, BTBD18, BUB1, BUB1B, BUB3, C10orf90, C14orf39, C1orf146, C2CD3, CALR, CATSPERZ, CCDC102B, CCDC57, CCNA1, CCNB1IP1, CCNB2, CCNB3, CCNE1, CCNE2, CCNF, CCNL1, CCNL2, CCP110, CDC16, CDC20, CDC23, CDC25A, CDC25B, CDC25C, CDC26, CDC27, CDK1, CDK2, CDK5RAP2, CENATAC, CENPC, CENPS, CENPX, CEP120, CEP131, CEP135, CEP152, CEP192, CEP250, CEP295, CEP295NL, CEP44, CEP63, CEP68, CEP72, CEP76, CEP85, CETN1, CETN2, CETN3, CHD3, CHEK1, CHFR, CHMP1A, CHMP1B, CHMP2A, CHMP2B, CHMP3, CHMP4B, CHMP4C, CHMP5, CHORDC1, CKAP5, CKS2, CNTD1, CNTLN, CNTROB, CORT, CPAP, CROCC, CTNNB1, CYP26B1, DCTN1, DDX4, DEUP1, DMC1, DMRT1, DMRTC2, DNMT3L, DUSP1, EDN1, EDNRA, EHMT2, EME1, EME2, ERCC1, ERCC4, EREG, ESPL1, EXD1, EXO1, FAM9A, FAM9B, FAM9C, FANCA, FANCD2, FANCM, FBXO43, FBXO5, FBXW5, FES, FIGNL1, FKBP6, FMN2, FOXJ2, FOXJ3, FZR1, GADD45A, GEN1, GOLGA2, GPR3, H1-8, H2AX, HAUS1, HAUS2, HAUS3, HAUS4, HAUS5, HAUS6, HAUS7, HAUS8, HEPACAM2, HFM1, HORMAD1, HORMAD2, HSF2BP, HSPA2, HUS1, HUS1B, IHO1, INCENP, ING2, INSR, KASH5, KAT2A, KAT2B, KIAA0753, KIAA1614, KIF11, KIF18A, KIF25, KIF3A, KIF3B, KLHDC3, LFNG, LIF, M1AP, MAEL, MAJIN, MAP9, MAPK15, MARF1, MARK4, MASTL, MCMDC2, MCPH1, MEI1, MEI4, MEIKIN, MEIOB, MEIOC, MEIOSIN, METTL3, MLH1, MLH3, MND1, MNS1, MOS, MOV10L1, MRE11, MSH4, MSH5, MSH6, MSX1, MSX2, MUS81, MYBL1, MYH9, NANOS2, NAT10, NBN, NCAPD2, NCAPD3, NCAPH, NCAPH2, NDC1, NDC80, NDE1, NDEL1, NEK2, NIN, NPM1, NPM2, NPPC, NPR2, NSFL1C, NSUN2, NUBP1, NUF2, NUMA1, NUP62, ODF2, OOEP, OSGIN2, OVOL1, P3H4, PARD6A, PARD6B, PARD6G, PCLAF, PCM1, PDCD6IP, PDE3A, PDE4DIP, PDIK1L, PIWIL1, PIWIL2, PIWIL3, PIWIL4, PKD2, PKHD1, PKMYT1, PLCB1, PLD6, PLK1, PLK2, PLK4, POC1B, PPP1R12A, PPP1R35, PPP2CA, PPP2R1A, PRDM7, PRDM9, PRR19, PSMA8, PSMC3IP, PSMD13, PTTG1, PTTG2, RAB6C, RAD1, RAD21, RAD21L1, RAD50, RAD51, RAD51AP1, RAD51B, RAD51C, RAD51D, RAD54B, RAD54L, RANBP1, RBBP8, RBM14, RBM7, REC114, REC8, RMI1, RNF212, RNF212B, ROCK2, RPA1, RPL10L, RPS6KA2, RSPH1, RTTN, SAC3D1, SASS6, SAXO6, SDCCAG8, SGO1, SGO2, SHCBP1L, SHOC1, SIRT1, SIRT2, SIRT7, SLC16A1, SLC25A31, SLC26A8, SLC2A8, SLX4, SMC1A, SMC1B, SMC2, SMC3, SMC4, SPATA22, SPDYA, SPICE1, SPIN1, SPIRE1, SPIRE2, SPO11, SSX2IP, STAG1, STAG2, STAG3, STIL, STK35, STRA8, SUN1, SUN2, SYCE1, SYCE1L, SYCE2, SYCE3, SYCP1, SYCP2, SYCP2L, SYCP3, TAF1L, TDRD1, TDRD12, TDRD9, TDRKH, TERB1, TERB2, TERF1, TESMIN, TEX11, TEX12, TEX14, TEX15, TEX19, TMEM67, TOP2A, TOP2B, TOP3A, TOP6BL, TRIM37, TRIM75, TRIP13, TTK, TUBB8, TUBE1, TUBG1, TUBG2, TUBGCP2, TUBGCP3, TUBGCP4, TUBGCP5, TUBGCP6, UBB, UBE2B, UBR2, UBXN2B, USP17L2, USP33, UTP14C, UVRAG, UXT, VPS4B, WASHC5, WBP2NL, WDR62, WEE2, WNT4, WNT5A, XPO1, XRCC2, XRCC3, YTHDC2, YTHDF2, ZCWPW1, ZFP42, ZNF318, ZSCAN21, ZW10

Column: Table6.xlsx-correlation_cor-gene; Table7.xlsx-03_inflammatory_cytokines_P-Unnamed_0
Genes (6): EDNRA, HEPACAM2, OVOL1, SLC16A1, SPIRE2, TEX11
